Paper: PMC7028443
Source: Rummagene, which extracts columns of genes from supplementary tables. Genes are given as human symbols even where the study used another organism, and not in the table's order.

Column: v1.xml-Table_A17-Gene; v1.xml-Table_2-Gene
Genes (46): CREG1 NUDT4 JKAMP GSKIP SETD3 EXOC5 KTN1 RASSF8 ARL1 EWSR1 LRP12 EHMT1 KIF5B EIF5 EEA1 GOLGA5 RAB18 BLTP3B HIF1A PPM1A RCC2 CCPG1 RRM2B PALS1 GOLM2 DNAL1 SEL1L APC DGLUCY CUL2 TRIP11 ACBD5 PDP2 ARHGAP12 HSPA13 PNMA1 ARHGAP5 ZNF37A PJA2 ZMYND11 ARHGAP21 EFR3A VPS13C ZNF25 FNDC3A PCNX1
